Paper: PMC8743030
Source: Rummagene, which extracts columns of genes from supplementary tables. Genes are given as human symbols even where the study used another organism, and not in the table's order.

Column: v1.xml-Table_1-Nearest_Gene
Genes (8): JAKMIP2, ZCCHC24, OPCML, RBFOX1, GABBR2, CHST11, VWC2, NUMBL
